Paper: PMC6669378
Gene lists read by software from the paper's tables and supplementary files (Rummagene). Names were converted to human gene symbols, whatever the organism studied; row order is not kept.

Column: annrheumdis-2018-214877supp003.csv--RA_assigned_gene
Genes (29): AFF3, BLK, C1QBP, CCR6, CD28, CD40, CDK2, CLNK, COG6, CXCR5, ETS1, ETV7, FCRL3, IL6R, IRF4, MACIR, NFKBIE, PADI4, PLCL2, PTPN2, PTPN22, RAD51B, RASGRP1, REL, SMIM20, SPRED2, STAT4, TNFAIP3, UBASH3A

Column: annrheumdis-2018-214877supp005.csv--Gene_symbol
Genes (54): AKR1C3, ANXA3, AQP9, ARG1, CDC42EP3, CDKN1C, CDKN2D, CEACAM4, CEBPB, CKAP4, CLEC4A, CLIC3, CREB5, DYNLT1, ETFA, FGFBP2, FKBP1A, FOXP1, FYB1, GBP1, GBP4, GNLY, GZMM, HAUS4, HCK, HK3, IL1RAP, ITPRIP, KCNJ15, LSM7, MMP9, NKG7, NOP16, PACSIN2, PGLYRP1, PTGDS, PTGS2, QPCT, RAPGEF1, RPS23, RPS5, S100A12, SH2D1B, SLC11A1, SOD2, SPON2, SULF2, TAGLN2, THBS1, TMEM71, TPM1, UBE2E3, VNN2, ZFP36L1

Column: annrheumdis-2018-214877supp006.csv--Gene_symbol
Genes (54): ANXA3, ANXA7, CDC42EP3, CDKN1C, CDKN2D, CHI3L1, CHID1, CKAP4, CLIC3, CLU, CMTM5, CREB5, DUSP1, DYNLT1, DYSF, EOMES, ETFA, FGR, FKBP1A, FOXP1, FYB1, G0S2, GBP4, GNLY, HAUS4, HCK, HK3, HOPX, IL1RAP, ITPRIP, KCNJ15, KLRF1, LSM7, MGLL, MMP9, NAMPT, PACSIN2, PPM1A, PTGS2, QPCT, RAPGEF1, RPS19, SH2D2A, SLC11A1, SOD2, SPON2, SULF2, TAGLN2, TCL1A, THBS1, TMEM71, TPM1, UBE2E3, ZFP36L1
